Paper: PMC7825356 (part 7 of 7)
Source: Rummagene, which extracts columns of genes from supplementary tables. Genes are given as human symbols even where the study used another organism, and not in the table's order.

Column: 8844261.f3.docx-235-TM9SF4
Caption: Supplementary 3 Table S2: prediction results for hsa-miR-4443  Click here for additional data file
Genes (52): ASXL1 ZNF341 LARP1B SPRY1 CBFA2T2 ABHD18 NECAB3 CHMP4B FGF2 BPIFB3 BPIFB2 SNTA1 ADAD1 ITCH NCOA6 C20orf144 BPIFB1 MAP1LC3A TRPC3 EFCAB8 COMMD7 BPIFB4 PLAGL2 KIF3B JADE1 INTU EIF2S2 E2F1 NOL4L FAT4 PIGU ANKRD50 BPIFA1 DNMT3B C20orf203 TP53INP2 ASIP AFG2A ACSS2 BPIFA3 MAPRE1 BLTP1 BBS12 CDK5RAP1 NUDT6 PLK4 MFSD8 DYNLRB1 RALY PGRMC2 PXMP4 SUN5

Column: 8844261.f3.docx-236-SCLT1
Caption: Supplementary 3 Table S2: prediction results for hsa-miR-4443  Click here for additional data file
Genes (52): ELF2 DCLK2 FHDC1 SLC10A7 MGST2 TMEM184C PRMT9 RAB33B HHIP FREM3 GAB1 SH3D19 NOAZFP ARHGAP10 GYPE MAB21L2 TBC1D9 PRSS48 PABPC4L FHIP1A ABCE1 RNF150 NAA15 USP38 MGAT4D NR3C2 MND1 OTUD4 INPP4B LRBA SMAD1 SMARCA5 MAML3 C4orf33 MMAA SLC7A11 TIGD4 ANAPC10 SCOC FBXW7 EDNRA TRIM2 C4orf51 ZNF827 NDUFC1 GATB SETD7 PCDH18 TMEM154 TMEM131L ARFIP1 GYPA

Column: 8844261.f3.docx-237-TLR2
Caption: Supplementary 3 Table S2: prediction results for hsa-miR-4443  Click here for additional data file
Genes (52): RBM46 GALNT7 DDX60L NPY5R GLRA3 TRIM61 GPM6A CLCN3 FGG MAP9 PPID GUCY1A1 GASK1B C4orf46 SPCS3 HPF1 DCHS2 GLRB SPMIP2 APELA AADAT ANXA10 GALNTL6 MSMO1 RAPGEF2 WDR17 FGB NPY2R PALLD TDO2 FGA SMIM31 SH3RF1 LRAT SPOCK3 FSTL5 FBXO8 ASB5 GRIA2 SFRP2 CEP44 CTSO TMEM192 FNIP2 DDX60 NAF1 HPGD TLL1 RXFP1 SCRG1 PLRG1 GUCY1B1

Column: 8844261.f3.docx-238-TENM3
Caption: Supplementary 3 Table S2: prediction results for hsa-miR-4443  Click here for additional data file
Genes (52): SLC25A45 RNASEH2C CTSW ARL2 KCNK7 SIPA1 TM7SF2 ZFPL1 POLA2 CAPN1 OVOL1 ATG2A WWC2 C11orf68 MUS81 SYVN1 RELA EHD1 FAM89B PPP2R5B EIF1AD TIGD3 MAP4K2 FIBP CDCA5 BATF2 FOSL1 SAC3D1 CLDN22 PCNX3 KAT5 SPDYC FRMD8 LTBP3 MAJIN TSGA10IP ZNRD2 CLDN24 DPF2 NAALADL1 AP5B1 FAU VPS51 PYGM EFEMP2 CCDC85B CDC42BPG CFL1 EHBP1L1 SF1 MEN1 SCYL1

Column: 8844261.f3.docx-239-BANF1
Caption: Supplementary 3 Table S2: prediction results for hsa-miR-4443  Click here for additional data file
Genes (52): BRMS1 NDUFV1 CORO1B GRK2 RAD9A GPR152 GAL3ST3 SLC29A2 PACS1 CD248 NUDT8 ACTN3 MRPL11 RBM4B YIF1A SYT12 NPAS4 RAB1B LRFN4 SPTBN2 CTSF CST6 POLD4 TOP6BL CDK2AP2 CABP2 RBM14-RBM4 RBM14 TMEM134 C11orf86 CARNS1 TMEM151A CABP4 PTPRCAP PELI3 KDM2A CATSPER1 BBS1 KLC2 CNIH2 RBM4 PC RPS6KB2 DPP3 RCE1 SSH3 RIN1 CLCF1 ZDHHC24 ANKRD13D SF3B2 RHOD

Column: 8844261.f3.docx-240-TBX10
Caption: Supplementary 3 Table S2: prediction results for hsa-miR-4443  Click here for additional data file
Genes (50): CYGB JMJD6 BIRC5 TMC6 MXRA7 IL40 MFSD11 TMC8 CYTH1 AFMID MGAT5B SMIM5 UNC13D GALK1 ITGB4 MYO15B TK1 ST6GALNAC1 RHBDF2 TRIM65 SOCS3 PRPSAP1 RNF157 LLGL2 WBP2 ZACN SAP30BP SPHK1 SEC14L1 TEN1 ACY3 PRCD SYNGR2 EVPL DNAH17 UBE2O TMEM235 TNRC6C FBF1 AANAT PGS1 SRP68 RECQL5 MRPL38 EXOC7 FOXJ1 ACOX1 DBNDD1 METTL23 ST6GALNAC2

Column: 8844261.f3.docx-241-USP36
Caption: Supplementary 3 Table S2: prediction results for hsa-miR-4443  Click here for additional data file
Genes (52): CBX2 ACTG1 CANT1 ENDOV LRRC45 CENPX GAA ENGASE SIRT7 C1QTNF1 NPLOC4 TEPSIN MRPL12 BAHCC1 PPP1R27 CHMP6 EIF4A3 PYCR1 ARL16 SLC26A11 TIMP2 CEP295NL ENPP7 FAAP100 CBX8 P4HB PVALEF CEP131 NPB PDE6G RPTOR CCDC40 ANAPC11 NOTUM RBFOX3 SLC25A10 NPTX1 BAIAP2 RNF213 TBC1D16 RAC3 MAFG MCRIP1 LMTK1 SLC38A10 CARD14 OXLD1 ASPSCR1 ARHGDIA LGALS3BP TSPAN10 SGSH

Column: 8844261.f3.docx-242-DCXR
Caption: Supplementary 3 Table S2: prediction results for hsa-miR-4443  Click here for additional data file
Genes (52): MYL12B CD7 FASN EMILIN2 SLC16A3 COLEC12 QTGAL TBCD PPP4R1 SMCHD1 RALBP1 TEX19 ANKRD12 GPS1 FN3K LRRC30 MYL12A MYOM1 ENOSF1 VAPA ARHGAP28 RFNG RAB31 TXNDC2 ZBTB14 TYMS USP14 NAPG DLGAP1 L3MBTL4 HEXD TGIF1 MTCL1 LPIN2 ADCYAP1 SECTM1 CLUL1 FOXK2 AKAIN1 YES1 METRNL OGFOD3 TMEM200C CCDC57 FN3KRP EPB41L3 TUBB8B PTPRM ZNF750 CYBC1 LAMA1 NARF

Column: 8844261.f3.docx-243-PIEZO2
Caption: Supplementary 3 Table S2: prediction results for hsa-miR-4443  Click here for additional data file
Genes (52): KATNA1 VIP TMEM242 EZR STXBP5 IPCEF1 TFB1M LRP11 UST TAB2 SYNE1 RAET1G EPM2A GRM1 SYNJ2 RMND1 SYTL3 MTRF1L SCAF8 PLEKHG1 GTF2H5 SHPRH ZDHHC14 IYD RGS17 GINM1 ADGB LATS1 PPP1R14C ZBTB2 NUP43 AKAP12 PPIL4 ULBP3 OPRM1 FBXO5 SNX9 ULBP1 DCPH1 MYCT1 ESR1 DYNLT1 SERAC1 SASH1 ARID1B ZC3H12D RAET1E CLDN20 TMEM181 MTHFD1L TULP4 TIAM2

Column: 8844261.f3.docx-244-RSPH3
Caption: Supplementary 3 Table S2: prediction results for hsa-miR-4443  Click here for additional data file
Genes (52): MAP3K4 TBP SUN1 AFDN CEP43 RNASET2 KIF25 THBS2 PDE10A FNDC1 AGPAT4 MRM2 C6orf118 ADAP1 TTLL2 UNC93A WDR27 PRKN CYP2W1 PDGFA MAFK GPR31 COX19 FAM120B PLG NUDT1 TBXT PACRG DACT2 MICALL2 INTS1 DNAAF5 SOD2 MAS1 WTAP SLC22A1 RPS6KA2 GPER1 FRMD1 PRKAR1B MAD1L1 DLL1 TAGAP PSMG3 EIF3B QKI TCP1 PNLDC1 ELFN1 LPA TMEM184A SMOC2

Column: 8844261.f3.docx-245-CHST12
Caption: Supplementary 3 Table S2: prediction results for hsa-miR-4443  Click here for additional data file
Genes (52): FAM220A CYTH3 GRID2IP ZNF853 SCIN RBAK EIF2AK1 COXFA4 TTYH3 DAGLB KDELR2 IRAK2 INTS15 UMAD1 CCZ1B SDK1 THSD7A MMD2 ACTB IQCE TNRC18 FANCD2OS COL28A1 TMEM106B BRK1 RSPH10B2 RADIL RSPH10B AP5Z1 AMZ1 ANKRD61 RNF216 BRAT1 GNA12 RAC1 FBXL18 VWDE ETV1 PHF14 RBAK-RBAKDN ICA1 VHL GLCCI1 WIPI2 ZNF316 CARD11 RPA3 PMS2 CCZ1 SLC29A4 AIMP2 FSCN1

Column: 8844261.f3.docx-246-TATDN2
Caption: Supplementary 3 Table S2: prediction results for hsa-miR-4443  Click here for additional data file
Genes (52): MKRN2 RBSN COLQ RPL32 SGO1 GALNT15 PPARG FAM194C HACL1 FGD5 RPL15 TSEN2 BTD NKIRAS1 CAND2 FBLN2 UBE2E1 TBC1D5 GRIP2 WNT7A CHCHD4 IQSEC1 TMEM40 DAZL SLC6A11 SLC6A1 VGLL4 DPH3 OXNAD1 KCNH8 LSM3 MKRN2OS RAB5A CAPN7 RFTN1 CCDC174 HDAC11 TAMM41 RAF1 HRH1 ANKRD28 TMEM43 ATP2B2 SH3BP5 UBE2E2 EAF1 METTL6 ZNF385D NR2C2 SLC6A6 TIMP4 EFHB

Column: 8844261.f3.docx-247-NR1D2
Caption: Supplementary 3 Table S2: prediction results for hsa-miR-4443  Click here for additional data file
Genes (52): NGLY1 RBMS3 GLB1 ZNF860 ITGA9 TGFBR2 SLC4A7 OXSR1 WDR48 EOMES CNOT10 UBP1 TRANK1 SUSD5 TOP2B XYLB MYD88 CCR4 PLCD1 CMC1 CMTM7 SLC22A14 SCN11A STT3B ZCWPW2 DLEC1 TRIM71 OSBPL10 NEK10 SLC22A13 LRRFIP2 AZI2 ACVR2B LRRC3B THRB CTDSPL SCN10A ARPP21 DCLK3 EXOG GOLGA4 CRTAP FBXL2 SCN5A MLH1 STAC RARB PDCD6IP EPM2AIP1 DYNC1LI1 VILL CLASP2

Column: 8844261.f3.docx-248-GORASP1
Caption: Supplementary 3 Table S2: prediction results for hsa-miR-4443  Click here for additional data file
Genes (52): VPS18 PLCB2 C15orf62 CSRNP1 CX3CR1 RPL14 RPUSD2 RAD51 GCHFR MGA ANKRD63 LTK BUB1B SLC25A38 NUSAP1 RPAP1 SPINT1 CHST14 PPP1R14D INO80 MOBP MYRIP MAPKBP1 NDUFAF1 CCDC9B EXD1 ENTPD3 BUB1B-PAK6 EIF1B PAK6 CHAC1 DISP2 TTC21A ZNF620 KNSTRN RHOV IVD ZNF621 OIP5 XIRP1 DLL4 BAHD1 CCDC32 ITPKA CHP1 RMDN3 ZFYVE19 KNL1 RTF1 ZNF619 CCR8 TYRO3

Column: 8844261.f3.docx-249-JMJD7-PLA2G4B
Caption: Supplementary 3 Table S2: prediction results for hsa-miR-4443  Click here for additional data file
Genes (52): JMJD7 TERB2 B2M SNAP23 WDR76 PLA2G4D HAUS2 STARD9 DUOX1 VPS39 LRRC57 DUOXA2 TMEM87A LCMT2 TMEM62 CTDSPL2 SHF SERINC4 PDIA3 GANC CCNDBP1 UBR1 TGM7 SORD ZSCAN29 STRC MAP1A DUOX2 FRMD5 CKMT1B PLA2G4B ZNF106 PPIP5K1 SERF2 SPTBN5 ELL3 TRIM69 EIF3J CATSPER2 PATL2 PLA2G4F CKMT1A PLA2G4E MAPDA HYPK TP53BP1 DUOXA1 SPG11 TGM5 GOLM2 EPB42 CAPN3

Column: 8844261.f3.docx-250-SLC28A2
Caption: Supplementary 3 Table S2: prediction results for hsa-miR-4443  Click here for additional data file
Genes (52): COXFA4L3 PIGBOS1 EID1 MYO5A PYGO1 BLOC1S6 SLC30A4 SCG3 FAM227B ATP8B4 CGNL1 SLC27A2 TMOD2 ATOSA MYZAP RAB27A DNAAF4 HDC TCF12 FGF7 UNC13C MYO5C ZNF280D USP50 SLC24A5 PRTG NEDD4 GCOM1 ONECUT1 ALDH1A2 AP4E1 FBN1 TRPM7 SQOR GNB5 TMOD3 ARPP19 POLR2M DUT SECISBP2L CYP19A1 SEMA6D MYEF2 RFX7 SLC12A1 GALK2 CEP152 CTXN2 DTWD1 SHC4 WDR72 AFG2B

Column: 8844261.f3.docx-251-AQP9
Caption: Supplementary 3 Table S2: prediction results for hsa-miR-4443  Click here for additional data file
Genes (52): CD96 C2CD4A DAPK2 RORA RAB8B RETNLB VPS13C CIP2A TMPRSS7 RNF111 DPPA2 GCSAM TAGLN3 ANXA2 BNIP2 SLC35A5 ICE2 C3orf52 CD200 DZIP3 CCNB2 TRAT1 GCNT3 APH1B ABHD10 MYH15 DPPA4 MYO1E CD200R1L TLN2 FOXB1 CCDC80 BBX NECTIN3 C3orf85 TPM1 CA12 FBXL22 USP3 CD47 ZBED2 BTLA RPS27L PHLDB2 PLCXD2 CD200R1 LIPC FAM81A MINDY2 SLTM MORC1 HERC1

Column: 8844261.f3.docx-252-GTPBP8
Caption: Supplementary 3 Table S2: prediction results for hsa-miR-4443  Click here for additional data file
Genes (52): SPICE1 TEX55 CSTA ZNF80 GPR156 TIMMDC1 SIDT1 TMEM39A NAA50 CD86 HCLS1 SLC15A2 STXBP5L USF3 GAP43 ZDHHC23 EAF2 PLA1A DRD3 GRAMD1C CCDC191 HGD ARGFX GOLGB1 NDUFB4 ILDR1 TIGIT GTF2E1 BOC ARHGAP31 LSAMP CFAP44 LRRC58 FSTL1 GSK3B RMP64 MIX23 ATP6V1A CASR POPDC2 QTRT2 UPK1B COX17 CFAP91 IGSF11 CD80 FBXO40 ADPRH NR1I2 POLQ ZBTB20 RABL3

Column: 8844261.f3.docx-253-WDR5B
Caption: Supplementary 3 Table S2: prediction results for hsa-miR-4443  Click here for additional data file
Genes (51): OSBPL11 UROC1 RAB43 MGLL CHST13 ABTB1 EEFSEC EFCC1 MYLK SEC61A1 ROPN1 PLXNA1 PDIA5 MCM2 ZNF148 KALRN ZXDC CHCHD6 ALDH1L1 PARP15 PODXL2 PARP9 RAB7A KLF15 GP9 C3orf22 HACD2 TPRA1 GATA2 CCDC14 ACAD9 HSPBAP1 KPNA1 DNAJB8 SLC41A3 SEC22A SLC12A8 ADCY5 ISY1 ISY1-RAB43 UMPS TXNRD3 MUC13 DTX3L SEMA5B CFAP92 PARP14 RUVBL1 KBTBD12 CFAP100 HEG1

Column: 8844261.f3.docx-254-CNBP
Caption: Supplementary 3 Table S2: prediction results for hsa-miR-4443  Click here for additional data file
Genes (50): RNF121 SHANK2 KRTAP5-10 FOLR3 ACP3 KRTAP5-11 PIK3R4 NLRC4 COPG1 RASGRP3 NPHP3 FOLR2 ANAPC15 BIRC6 RHO DHCR7 IFT122 HMCES ATP2C1 PLXND1 COL6A5 ACAD11 FOLR1 CLPB NEK11 PHOX2A NUDT16 KRTAP5-9 MRPL3 TMCC1 LRTOMT NADSYN1 TRH KRTAP5-8 TTC27 COL6A6 IL18BP EFCAB12 UBA5 CPNE4 ALG1L2 NUMA1 ASTE1 TMEM108 LTBP1 ACKR4 INPPL1 MBD4 DNAJC13 LAMTOR1

Column: 8844261.f3.docx-255-FAM98A
Caption: Supplementary 3 Table S2: prediction results for hsa-miR-4443  Click here for additional data file
Genes (52): PREPL CRIPT C1GALT1C1L PPM1B HEATR5B PIGF CEBPZOS SIX2 STPG4 ABCG5 HAAO CYP1B1 VIT CEBPZ RHOQ LRPPRC COX7A2L HNRNPLL EML4 MTA3 CAMKMT MCFD2 SLC3A1 TMEM178A TTC7A ATL2 PLEKHH2 STRN CDKL4 DHX57 EIF2AK2 THUMPD2 ABCG8 PKDCC SRSF7 GPATCH11 CRIM1 GALM ARHGEF33 SLC8A1 FEZ2 CDC42EP3 SIX3 GEMIN6 SOCS5 PRKD3 EPAS1 RMDN2 QPCT SOS1 PRKCE THADA

Column: 8844261.f3.docx-256-EPCAM
Caption: Supplementary 3 Table S2: prediction results for hsa-miR-4443  Click here for additional data file
Genes (52): COMMD1 FAM161A OTX1 CLHC1 SLC1A4 MTIF2 WDPCP ASB3 XPO1 LHCGR CCDC88A MSH2 CFAP36 PUS10 PNPT1 USP34 B3GNT2 SERTAD2 NRXN1 PELI1 RTN4 SANBR REL DNAAF10 TSPYL6 PAPOLG EFEMP1 PEX13 RAB1A SPRED2 LGALSL ACYP2 CCDC85A VPS54 STON1-GTF2A1L SPTBN1 CEP68 CHAC2 PPP1R21 PPP4R3B MDH1 BCL11A FANCL EHBP1 FOXN2 FBXO11 STON1 GPR75 MEIS1 PSME4 CCT4 TMEM17

Column: 8844261.f3.docx-257-PNO1
Caption: Supplementary 3 Table S2: prediction results for hsa-miR-4443  Click here for additional data file
Genes (52): GMCL1 AAK1 CD24 PCYOX1 PCBP1 FOXO3 SNRPG CRYBG1 OSTM1 ATG5 QRSL1 SCML4 PAIP2B CLEC4F PRDM1 AFG1L C2orf42 CYP26B1 ARHGAP25 VAX2 ATP6V1B1 TEX261 PPP3R1 RTN4IP1 ANTXR1 MXD1 MPHOSPH10 POPDC3 CD207 TIA1 NAGK TGFA DYSF PDSS2 PROKR1 BMP10 BEND3 ANXA4 CNRIP1 GFPT1 SNRNP27 EXOC6B ANKRD53 TIMCC PLEK MTRES1 NR2E1 ADD2 FBXO48 ASPRV1 ARMC2 PREP

Column: 8844261.f3.docx-258-SESN1
Caption: Supplementary 3 Table S2: prediction results for hsa-miR-4443  Click here for additional data file
Genes (52): RPF2 MICAL1 ZUP1 FYN CEP57L1 REV3L TRAPPC3L CALHM5 FAM162B DSE GPR6 CDK19 CALHM4 CCN6 HS3ST5 TSPYL1 CEP85L SLC22A16 METTL24 FABP7 CLVS2 TBC1D32 TRAF3IP2 ROS1 FAM229B FIG4 DCBLD1 SMPDL3A CDC40 FAM184A LAMA4 WASF1 HSF2 PPIL6 RWDD1 NUS1 COL10A1 GOPC CD164 SLC16A10 SLC60A2 AK9 MAN1A1 NT5DC1 MCM9 RFPL4B ZBTB24 TRDN HDAC2 VGLL2 SLC35F1 GPRC6A

Column: 8844261.f3.docx-259-RNF217
Caption: Supplementary 3 Table S2: prediction results for hsa-miR-4443  Click here for additional data file
Genes (52): MED23 NHSL1 TAAR9 TPD52L1 AKAP7 VNN1 STX7 TAAR2 ENPP3 ENPP1 MYB LAMA2 HEBP2 SLC18B1 TNFAIP3 TCF21 MTFR2 MTCL3 SAMD3 CCN2 MOXD1 SLC2A12 TAAR1 MAP7 SGK1 PDE7B L3MBTL3 RSPO3 MAP3K5 SMLR1 HEY2 PBOV1 OLIG3 OR2A4 ARFGEF3 BCLAF1 CCDC28A THEMIS HBS1L NCOA7 PERP EYA4 AHI1 CTAGE9 IL22RA2 SLC35D3 PTPRK EPB41L2 HINT3 CENPW IFNGR1 TMEM200A

Column: 8844261.f3.docx-260-ECT2L
Caption: Supplementary 3 Table S2: prediction results for hsa-miR-4443  Click here for additional data file
Genes (52): SF3B5 ADAT2 CABYR SLC35G4 ADGRG6 CEP192 CTAGE1 PRELID3A MPPE1 PEX3 SS18 GATA6 PTPN2 PHACTR2 ZNF519 ANKRD62 ZNF521 LAMA3 MIMS1 HECA GREB1L VTA1 PLAGL1 CITED2 IMPA2 GNAL SLC35D4 CEP76 AFG3L2 TUBB6 PSMG2 REPS1 ABHD3 HRH4 RIOK3 RMC1 HIVEP2 CABLES1 TAF4B ESCO1 ZC2HC1B LDLRAD4 ROCK1 UTRN OSBPL1A SPIRE1 TTC39C AIG1 MC2R POTEC MC5R RNMT

Column: 8844261.f3.docx-261-KCTD1
Caption: Supplementary 3 Table S2: prediction results for hsa-miR-4443  Click here for additional data file
Genes (49): ST8SIA5 ZNF24 MOCOS SETBP1 CCDC178 AQP4 PIK3C3 RPRD1A EPG5 B4GALT6 SLC14A1 TPGS2 DSG4 ASXL3 CDH2 KATNAL2 SLC14A2 DSG2 RNF138 DSC1 DSG3 DTNA PIAS2 LOXHD1 KLHL14 ZNF396 NOL4 SIGLEC15 C18orf21 MAPRE2 TRAPPC8 ARK2N CELF4 DSC2 PSTPIP2 ELP2 DSG1 ELOA2 INO80C DSC3 ARK2C KIAA1328 GAREM1 RIT2 RNF125 CHST9 SLC39A6 FHOD3 ATP5F1A

Column: 8844261.f3.docx-262-IER3IP1
Caption: Supplementary 3 Table S2: prediction results for hsa-miR-4443  Click here for additional data file
Genes (52): CPLX4 SERPINB12 ME2 SMAD4 RAX SERPINB5 ALPK2 CTIF TXNL1 DYM TNFRSF11A MBD1 MYO5B SKA1 RAB27B BCL2 WDR7 ZCCHC2 PHLPP1 RELCH ZBTB7C CXXC1 KDSR LMAN1 DCC ZNF532 MAPK4 TCF4 C18orf32 NEDD4L SMAD2 CCBE1 FECH VPS4B RNF152 PIGN MRO CDH20 POLI BOD1L2 ONECUT2 MALT1 MBD2 CFAP53 STARD6 DYNAP SKOR2 ATP8B1 C18orf54 LIPG CCDC68 SMAD7

Column: 8844261.f3.docx-263-SERPINB13
Caption: Supplementary 3 Table S2: prediction results for hsa-miR-4443  Click here for additional data file
Genes (52): PHF7 BAP1 PRKCD ERC2 TLR9 ALAS1 GLYCTK GNL3 ACY1 PPM1M IL17RB ABHD14B TKT SFMBT1 TASOR ABHD14A-ACY1 IQCF1 STIMATE-MUSTN1 WDR82 DUSP7 CCDC66 NISCH RFT1 CDH7 SEMA3G SERPINB10 SERPINB8 POC1A ITIH3 CACNA1D IQCF2 MUSTN1 LRTM1 DNAH1 PCBP4 TNNC1 NEK4 PBRM1 ACTR8 PARP3 RRP9 ITIH1 STAB1 GLT8D1 ABHD14A WNT5A DCP1A SERPINB2 STIMATE CACNA2D3 TWF2 NT5DC2

Column: 8844261.f3.docx-264-ARHGEF3
Caption: Supplementary 3 Table S2: prediction results for hsa-miR-4443  Click here for additional data file
Genes (52): ADAMTS9 PRICKLE2 RYBP APPL1 SPATA12 EBLN2 CADPS PXK IL17RD ROBO2 HTD2 LMOD3 ABHD6 ATXN7 FOXP1 SYNPR FHIT LRIG1 PDHB PROK2 EOGT FRMD4B CNTN3 PTPRG ASB14 KCTD6 CFAP20DC DNAH12 DENND6A ACOX2 FAM107A PDZRN3 SLC25A26 PPP4R2 FRG2C MAGI1 MITF SLMAP KBTBD8 RPP14 FEZF2 DNASE1L3 SUCLG2 ARL6IP5 TAFA1 FLNB TMF1 ZNF717 ROBO1 SHQ1 HESX1 PDE12

Column: 8844261.f3.docx-265-CADM2
Caption: Supplementary 3 Table S2: prediction results for hsa-miR-4443  Click here for additional data file
Genes (52): OR5H14 RIOX2 PCNP ZNF432 SENP7 ST3GAL6 NFKBIZ NIT2 GABRR3 ZNF577 ARL13B ZNF616 ZNF613 OR5H15 OR5K2 OR5H6 FPR3 CGGBP1 DCBLD2 TMEM45A FPR1 SIGLEC14 CRYBG3 ZNF649 ABI3BP CHMP2B LNP1 FILIP1L ZNF654 TFG ZNF841 CBLB VGLL3 NSUN3 NXPE3 HTR1F FPR2 CLDND1 GPR15 PPP2R1A IMPG2 SPACA6 ZNF615 ALCAM EPHA3 ZNF836 DHFR2 ARL6 PROS1 TOMM70 EPHA6 POU1F1

Column: 8844261.f3.docx-266-ZNF766
Caption: Supplementary 3 Table S2: prediction results for hsa-miR-4443  Click here for additional data file
Genes (52): ZNF610 ZNF578 ZNF845 ZNF320 NLRP12 NDUFA3 LAIR1 RPS9 ZNF160 LILRB5 LILRA6 PRPF31 ZNF665 ZNF600 ZNF701 CACNG8 ZNF534 ZNF761 ZNF28 DPRX ZNF813 ZNF525 ZNF468 ERVV-1 TTYH1 TMC4 OSCAR ZNF808 ZNF528 LILRB3 CACNG7 TFPT CNOT3 PRKCG LILRA4 ERVV-2 ZNF331 ZNF765 LILRA5 MBOAT7 LILRB2 ZNF83 ZNF888 ZNF415 VSTM1 LENG1 ZNF347 VN1R4 TSEN34 CACNG6 MYADM ZNF816-ZNF321P

Column: 8844261.f3.docx-267-LENG8
Caption: Supplementary 3 Table S2: prediction results for hsa-miR-4443  Click here for additional data file
Genes (52): RDH13 TMEM150B EPS8L1 SYT5 TMEM238 NLRP7 KIR3DL2 SSC5D KIR2DL4 LILRB1 LILRA2 NLRP2 LILRA1 TMEM190 FCAR UBE2S LILRB4 TMEM86B KIR2DL1 KIR3DL3 GP6 CDC42EP5 EPN1 DNAAF3 ZNF524 CCDC106 SHISA7 ZNF580 ZNF784 NAT14 NCR1 PPP1R12C IL11 ISOC2 RFPL4A COX6B2 PTPRH KIR3DL1 TNNT1 ZNF865 KMT5C NLRP9 ZNF579 ZNF628 KIR2DL3 LENG9 KIR2DS4 U2AF2 TNNI3 BRSK1 HSPBP1 RPL28

Column: 8844261.f3.docx-268-RFPL4AL1
Caption: Supplementary 3 Table S2: prediction results for hsa-miR-4443  Click here for additional data file
Genes (52): ZNF551 ZSCAN5A ZNF134 ZNF667 ZNF805 AURKC ZNF264 ZNF549 ZNF586 NLRP13 VN1R1 ZNF772 DUXA ZNF552 ZNF550 NLRP8 ZNF587 ZSCAN5C ZNF547 ZNF583 ZNF444 ZNF154 USP29 NLRP11 ZNF17 EDDM13 ZNF814 NLRP5 ZIK1 ZNF776 ZNF587B ZIM2 ZNF416 ZNF835 ZNF548 PEG3 ZNF530 ZNF471 ZNF417 ZNF419 GALP ZNF470 ZSCAN5B NLRP4 ZNF71 ZSCAN4 ZNF211 ZNF787 ZNF304 ZIM3 ZNF543 ZNF749

Column: 8844261.f3.docx-269-ZNF418
Caption: Supplementary 3 Table S2: prediction results for hsa-miR-4443  Click here for additional data file
Genes (52): UBE2M ZNF329 ZNF324B ZDHHC12 ZNF132 ZNF446 RNF225 MZF1 ZNF497 ST6GALNAC4 ZNF544 ZNF837 DNM1 CIZ1 ZSCAN1 ZSCAN22 BBLN ODF2 TRIM28 PIP5KL1 SWI5 C19orf18 DYNC2I2 ZNF324 A1BG TRUB2 SLC27A4 ZNF584 URM1 ZNF256 GLE1 RPS5 SLC25A25 EEIG1 ZSCAN18 ZBTB45 ZNF135 SET DEFB126 CERCAM PTGES2 ZNF274 COQ4 DEFB127 SLC27A5 ZNF8 NAIF1 PKN3 GOLGA2 ZNF606 ZER1 LCN2

Column: 8844261.f3.docx-270-TBC1D13
Caption: Supplementary 3 Table S2: prediction results for hsa-miR-4443  Click here for additional data file
Genes (52): RAPGEF1 PHYHD1 UCK1 GFI1B PRRC2B AK8 PTPA FUBP3 KYAT1 QRFP GTF3C5 FNBP1 C9orf78 DOLPP1 NTNG2 USP20 ENDOG PRRX2 TOR1A CEL DDX31 SH3GLB2 NCS1 ABO TOR1B FAM78A AIF1L EXOSC2 LAMC3 MED22 NUP214 CRAT FIBCD1 TSC1 CFAP77 SPOUT1 GBGT1 ASS1 OBP2B PLPP7 GPR107 NUP188 BARHL1 MIGA2 PTGES ABL1 RALGDS SETX SPACA9 ASB6 TTF1 GTF3C4

Column: 8844261.f3.docx-271-SURF2
Caption: Supplementary 3 Table S2: prediction results for hsa-miR-4443  Click here for additional data file
Genes (52): ADAMTSL2 OLFM1 TMEM141 KCNT1 CAMSAP1 SURF4 ENTR1 BRD3OS COL5A1 BRD3 PAEP SOHLH1 QSOX2 MYMK TMEM250 EDF1 AJM1 GLT6D1 PPP1R26 RXRA VAV2 NOTCH1 SEC16A OBP2A SLC2A6 LCN6 PHPT1 LCN8 ADAMTS13 LHX3 MRPS2 PTGDS LCN10 CCDC187 LCNL1 SARDH NACC2 STKLD1 DIPK1B C8G FCN1 REXO4 CACFD1 LCN12 GPSM1 MAMDC4 INPP5E EGFL7 FAM163B SNAPC4 TRAF2 CARD9

Column: 8844261.f3.docx-272-CLIC3
Caption: Supplementary 3 Table S2: prediction results for hsa-miR-4443  Click here for additional data file
Genes (52): TMEM87B IL36A CYSRT1 SSNA1 ACOXL ENTPD8 NSMF NDOR1 SLC20A1 SOWAHC MTLN NOXA1 RGPD5 FUT7 UAP1L1 IL38 MAN1B1 RNF224 MERTK DPH7 TTL ZC3H6 IL36RN MALL LIMS4 RGPD8 BUB1 TUBB4B RNF208 NPHP1 ABCA2 POLR1B NPDC1 LIMS3 NELFB STPG3 ARRDC1 IL1A EXD3 LRRC26 SLC34A3 ANAPC1 ENTPD2 CHCHD5 PNPLA7 NT5DC4 FBLN7 GRIN1 IL37 ZMYND19 BCL2L11 CKAP2L

Column: 8844261.f3.docx-273-IL1RN
Caption: Supplementary 3 Table S2: prediction results for hsa-miR-4443  Click here for additional data file
Genes (52): DDX18 CNTNAP5 GYPC C2orf76 TUBA3E TSN VMA22 PROC UGGT1 FOXD4L1 TMEM37 IMP4 TMEM177 SLC35F5 ACTR3 WDR33 HS6ST1 DBI LIMS2 AMMECR1L GPR17 SFT2D3 CCDC74B SCTR TEX51 RABL2A ERCC3 CYP27C1 RAB6C RALB MZT2B SAP130 BIN1 CCDC93 PTPN4 SMPD4 POLR2D PAX8 STEAP3 CFAP221 MARCO TMEM185B INHBB TFCP2L1 CLASP1 DPP10 PSD4 MAP3K2 IWS1 PTPN18 MYO7B EPB41L5

Column: 8844261.f3.docx-274-POTEI
Caption: Supplementary 3 Table S2: prediction results for hsa-miR-4443  Click here for additional data file
Genes (52): MBD5 RBM43 LYPD1 FMNL2 GALNT5 LYPD6B CXCR4 POTEJ CCNT2 QTMAN ERMN GPR39 PLEKHB2 ZRANB3 NEB RND3 PRPF40A CACNB4 RAB6D THSD7B GPD2 GALNT13 HNMT R3HDM1 ACVR1C ORC4 ARHGEF4 CFC1B MGAT5 ACVR2A RAB3GAP1 STAM2 DARS1 MCM6 CYTIP AMER3 RPRM KCNJ3 LCT KYNU NCKAP5 MAP3K19 NXPH2 ZEB2 FAM168B TUBA3D LYPD6 UBXN4 ARHGAP15 RIF1 GPR148 CCDC74A

Column: 8844261.f3.docx-275-ACVR1
Caption: Supplementary 3 Table S2: prediction results for hsa-miR-4443  Click here for additional data file
Genes (51): HLA-DQB2 VARS1 BTNL2 ITGB6 HSPA1A DDAH2 CD302 C4A CFB GPSM3 UPP2 SLC44A4 LY75 CLIC1 ABHD16A HLA-DRA WHR1 HSPA1B LY6G6C PBX2 LY6G6F-LY6G6D DAPL1 TANC1 RBMS1 LY75-CD302 VWA7 TSBP1 CYP21A2 NELFE FKBPL PRRT1 LY6G6F HLA-DRB5 PKP4 PLA2R1 HLA-DRB1 EHMT2 MPIG6B C2 DXO HLA-DQA1 HLA-DQB1 RNF5 PPT2 MSH5 ATF6B NOTCH4 LY6G5C SKIC2 C4B HSPA1L

Column: 8844261.f3.docx-276-HLA-DOB
Caption: Supplementary 3 Table S2: prediction results for hsa-miR-4443  Click here for additional data file
Genes (52): TAP1 RGL2 PHF1 TULP1 CUTA RPS18 BRD2 HMGA1 SPDEF COL11A2 SMIM29 WDR46 ZNF76 VPS52 TAF11 HLA-DPB1 HLA-DMA GRM4 ILRUN IP6K3 DAXX RING1 SYNGAP1 HLA-DOA PPARD PFDN6 NUDT3 DEF6 SCUBE3 TAP2 ITPR3 B3GALT4 MLN SNRPC HLA-DMB ZBTB22 ZBTB9 BLTP3A TAPBP TCP11 RXRB HLA-DPA1 TEAD3 PACSIN1 LEMD2 ANKS1A BAK1 SLC39A7 HSD17B8 UQCC2 PSMB8 FANCE

Column: 8844261.f3.docx-277-FKBP5
Caption: Supplementary 3 Table S2: prediction results for hsa-miR-4443  Click here for additional data file
Genes (52): MDFI PIM1 GLP1R FOXP4 CPNE5 BNIP5 RAB44 TREM2 BTBD9 ZFAND3 TREM1 TMEM217 BRPF3 CLPSL1 TSPO2 MOCS1 STK38 DNAH8 KCNK5 LRFN2 MAPK14 TFEB RNF8 MAPK13 CLPS PI16 TREML4 GLO1 KCTD20 SAYSD1 CDKN1A DAAM2 NFYA LHFPL5 TREML1 PPIL1 CCDC167 C6orf89 KCNK17 CMTR1 TREML2 ETV7 KCNK16 ARMC12 PNPLA1 NCR2 FGD2 PGC MTCH1 KIF6 TBC1D22B MDGA1

Column: 8844261.f3.docx-278-FRS3
Caption: Supplementary 3 Table S2: prediction results for hsa-miR-4443  Click here for additional data file
Genes (52): UBR2 EDEM2 NFS1 MYH7B TAF8 CCND3 KLHDC3 CPNE1 CEP250 TRPC4AP USP49 PRICKLE4 SCAND1 EIF6 RPL7L1 DNPH1 TRERF1 PEX6 C6orf132 PPP2R5D ERGIC3 AAR2 MMP24 PHF20 MED20 GUCA1A MRPL2 MEA1 TGIF2 SLA2 PRPH2 SPAG4 CNBD2 BYSL MMP24OS BICRAL CUL9 KLC4 DLGAP4 C20orf173 PROCR EPB41L1 GDF5 MYL9 RBM12 MRPS10 TGIF2-RAB5IF PTK7 CNPY3 CUL7 RAB5IF GUCA1B

Column: 8844261.f3.docx-279-NDRG3
Caption: Supplementary 3 Table S2: prediction results for hsa-miR-4443  Click here for additional data file
Genes (52): SLC32A1 JPH2 ADA HNF4A BLCAP NNAT TTI1 PPP1R16B LPIN3 GTSF1L LBP DHX35 SGK2 KIAA1755 RIMS4 RALGAPB ADIG SRC DSN1 MANBAL VSTM2L PLCG1 SAMHD1 CCN5 TLDC2 TOP1 IFT52 TTPAL RBL1 GHRH L3MBTL1 RPRD1B KCNK15 ARHGAP40 CHD6 SACK1D TOX2 FITM2 OSER1 PTPRT MROH8 MTCL2 ACTR5 PKIG GDAP1L1 TGM2 SERINC3 MAFB YWHAB MYBL2 ZHX3 BPI

Column: 8844261.f3.docx-280-TOMM34
Caption: Supplementary 3 Table S2: prediction results for hsa-miR-4443  Click here for additional data file
Genes (52): KCNS1 SLC12A5 ELMO2 PCIF1 CTSA WFDC12 OCSTAMP DBNDD2 WFDC5 SLC13A3 SEMG1 NCOA5 PTGIS ARFGEF2 ACOT8 SLC35H1 TP53RK SEMG2 PIGT MATN4 WFDC3 ZNF334 NEURL2 CSE1L PLTP DNTTIP1 STAU1 SLC2A10 SLC9A8 EYA2 PREX1 WFDC8 B4GALT5 WFDC6 RNF114 STK4 UBE2C MMP9 SPATA2 ZSWIM1 ZNFX1 KCNB1 CDH22 SNX21 SPATA25 SYS1 WFDC9 RBPJL NCOA3 SULF2 ZNF335 ZMYND8

Column: 8844261.f3.docx-281-SNAI1
Caption: Supplementary 3 Table S2: prediction results for hsa-miR-4443  Click here for additional data file
Genes (51): DPM1 CSTF1 PTPN1 MIMS2 ZBP1 ZFP64 SFTPA1 RPS24 PEDS1 BCAS4 RAE1 APCDD1L RIPOR3 FAM209A PEDS1-UBE2V1 UBE2V1 STX16 PPIF ATP9A CTCFL TSHZ2 RAB22A NUTM2B PARD6B DLG5 ANKRD60 NPEPL1 EIF5AL1 VAPB PCK1 CYP24A1 NFATC2 SALL4 RBM38 TFAP2C ZCCHC24 TMEM254 MOCS3 SPO11 ZMIZ1 ANXA11 DOK5 FAM209B CASS4 BCAS1 NUTM2E AURKA BMP7 ZNF217 PMEPA1 ADNP

Column: 8844261.f3.docx-282-DYDC1
Caption: Supplementary 3 Table S2: prediction results for hsa-miR-4443  Click here for additional data file
Genes (51): LRIT1 CPEB3 TNKS2 DYDC2 RGR SHLD2 GPR15LG SH2D4B FAS IFIT1B GRID1 LIPK SLC16A12 PAPSS2 HTR7 IFIT5 PRXL2A HECTD2 IFIT1 ACTA2 WAPL IFIT3 ANKRD1 OPN4 LIPA FGFBP3 PTEN CDHR1 NUTM2A PPP1R3C STAMBPL1 LIPF MMRN2 ADIRF NRG3 BMPR1A PCGF5 LRIT2 KLLN ATAD1 RNLS RPP30 SNCG NUTM2D CCSER2 PANK1 ANKRD22 LIPJ LDB3 MINPP1 TSPAN14

Column: 8844261.f3.docx-283-IDE
Caption: Supplementary 3 Table S2: prediction results for hsa-miR-4443  Click here for additional data file
Genes (52): DNTT MORN4 RBP4 ENTPD1 ZFYVE27 TLL2 NOC3L PDLIM1 PIK3AP1 FFAR4 HOGA1 CYP26C1 MARVELD1 SFRP5 RRP12 FRAT2 PI4K2A ANKRD2 BLNK CC2D2B ALDH18A1 CYP2C18 ARHGAP19 CYP2C19 OPALIN FRAT1 HHEX TM9SF3 GOLGA7B PDE6C ZDHHC16 ACSM6 SLIT1 FRA10AC1 KIF11 LGI1 CRTAC1 MMS19 CYP2C8 UBTD1 ZNF518A SORBS1 PLCE1 TCTN3 AVPI1 EXOC6 MYOF CCNJ CYP2C9 LCOR CYP26A1 EXOSC1

Column: 8844261.f3.docx-284-R3HCC1L
Caption: Supplementary 3 Table S2: prediction results for hsa-miR-4443  Click here for additional data file
Genes (52): SCD AOX1 LZTS2 TWNK LDB1 ARMH3 BTRC LBX1 DNMBP PYROXD2 OGA KCTD18 TYW5 ERLIN1 SLF2 PKD2L1 DPCD PAX2 SEMA4G MAIP1 HIF1AN SPATS2L CPN1 CNNM1 PPRC1 MRPL43 SFXN3 BZW1 OR4A16 OR4C46 OR5D13 CWF19L1 PDZD7 POLL SLC25A28 TRIM48 FGF8 ABCC2 COX15 TLX1 SEC31B KAZALD1 BLOC1S2 OR4A15 WNT8B KCNIP2 NPM3 FBXW4 ENTPD7 HPSE2 HPS1 CHUK

Column: 8844261.f3.docx-285-OR5L1
Caption: Supplementary 3 Table S2: prediction results for hsa-miR-4443  Click here for additional data file
Genes (52): OR8U1 OR5L2 OR9Q2 SERPING1 APLNR OR5AN1 GLYATL1B BTBD18 OR8U3 OR5AS1 OR9Q1 OR4D10 OR9G1 CLP1 OR8H1 YPEL4 GLYAT OR5D18 OR10AG1 PRG2 OR8H3 OR5A1 SSRP1 P2RX3 SLC43A1 OR5B21 OR5W2 OR10Q1 GLYATL2 LPXN GLYATL1 CNOT12 UBE2L6 OR5B3 CTNND1 OR6Q1 OR5B17 OR9I1 TMX2 SELENOH TRIM51 DTX4 OR8J3 OR5B2 FAM111A ZDHHC5 LRRC55 OR5B12 OR5M11 OR5D16 ZFP91 OR8I2

Column: 8844261.f3.docx-286-OR4D11
Caption: Supplementary 3 Table S2: prediction results for hsa-miR-4443  Click here for additional data file
Genes (51): MS4A6A CD6 MTA2 MS4A2 FADS3 DDB1 SDHAF2 MS4A1 STX3 SAXO4 MS4A15 TMEM138 AHNAK PGA3 RAB3IL1 SLC15A3 OSBP OR10V1 MS4A4A MS4A7 VPS37C PGA4 LRRC10B TMEM109 SYT7 EEF1G CYB561A3 MYRF INCENP PATL1 EML3 CCDC86 ASRGL1 MS4A18 CPSF7 VWCE FTH1 FADS1 FADS2 TKFC BEST1 TCN1 MS4A3 MS4A14 ZP1 MS4A10 PGA5 PTGDR2 TUT1 DAGLA PRPF19
